Paper: PMC12796599
Source: Rummagene, which extracts columns of genes from supplementary tables. Genes are given as human symbols even where the study used another organism, and not in the table's order.

Column: mmc7.xlsx-Cluster_Top10_TF_Annotated-Unnamed_1
Genes (241): ERF, POU5F1, NR2F1, HES4, IRX5, ESRRA, SPI1, IRX4, PURA, TLX3, HNF1B, IRX3, GABPB1, MSC, EGR1, HOXC13, TBX1, EOMES, TBX2, EHF, GFI1, BRF2, GATA2, ZNF143, PAX7, HOXC11, USF2, ELF3, POLR3A, BRF1, RUNX2, NRF1, ZBTB33, MAFG, TF, RARA, IRF8, TBX15, ELF1, MXI1, IRX6, PAX3, MYOG, TFDP3, FOSL2, TFEC, PAX2, DBP, MAX, HES1, IKZF2, ETV5, MAFF, NR2F2, ETS1, RFXANK, IRF4, MYBL1, MYOD1, E2F3, HSF1, CBX3, CBFB, E2F1, MEIS1, FLI1, RNF138, MLX, SNAPC4, OTX1, NFIX, MZF1, ZSCAN10, NKX2-8, PAX8, ELK1, FOXD3, ZBTB7B, GFI1B, MEF2A, OSR1, MGA, IRF6, BORCS8-MEF2B, STAT3, MAFK, NFIC, JUND, DRGX, TLX2, FOXN2, HMBOX1, MYBL2, SPZ1, PBX1, MYF6, MLXIPL, MEF2D, MECOM, ING4, POU3F4, BDP1, MEF2B, GATA3, RFXAP, SRF, PAX6, FOS, NKX2-1, HES5, PBX3, CREB1, POU3F3, ISL1, EBF1, RFX6, FOXO1, IRF1, GATA4, RARG, NKX2-6, HINFP, MYC, NKX2-3, E2F4, HOXB13, PITX3, GATA5, MAFA, ETV1, HOXD10, KDM4C, ETV4, PDX1, NFE2L1, RUNX1, ARNT, BHLHE40, RFX4, FOXH1, TBX21, HEY1, MYB, WT1, ATOH1, RUNX3, FOXN3, HSF4, TFDP1, ESR1, E2F7, BHLHE41, RAD21, TBP, ETV7, TFE3, TFAP4, ARNT2, IRX2, SREBF2, HNF1A, TFAP2C, PAX4, PAX5, TP53, MAF, SMUG1, GTF3C2, NR3C1, CTCF, FOXJ2, ELF5, ELK4, YY2, ALX3, GABPA, NKX2-5, IRF3, SREBF1, IRF7, HOXC10, FOXN1, NFIA, H2BC15, NFYA, HOXD13, NFE2, JUN, STAT1, OTX2, BPTF, REST, GATA6, MYF5, TFEB, RFX2, TBX4, POU2AF1, NFIB, GATA1, POLR3G, TBX5, E2F5, FOXD2, POU3F2, HEY2, HES2, ETV6, HES7, RFX1, TLX1, MEF2C, HSF2, POU2F1, USF1, POU1F1, ATF4, CRX, KDM4A, FOXC2, RFX3, NFYC, PPARG, ZEB1, E2F2, RFX5, HOXA13, ALX4, TBX20, NKX3-2, POU5F1B, POU2F2, CHURC1, PAX1, VDR, NF1, ELK3, OSR2, YY1, FOXN4, POU2F3
